Paper: PMC9515318
Gene lists read by software from the paper's tables and supplementary files (Rummagene). Names were converted to human gene symbols, whatever the organism studied; row order is not kept.

Column: Table_1.docx-0-Gene_name
Caption: genes met the filter criteria (| correlation coefficient| > 0.5 and p < 0.001, **Supplementary Table 1**)  Click here for additional data file
Genes (10): AHNAK ATP2B4 CAV1 CORO1C ERC1 FLNA PALLD PPP1R12A SLMAP VCL
